Paper: PMC2804071
Gene lists read by software from the paper's tables and supplementary files (Rummagene). Names were converted to human gene symbols, whatever the organism studied; row order is not kept.

Column: v1.xml-Table_3-Gene_locus
Genes (7): CC2D2A NPHP1 AHI1 RPGRIP1L ARL13B CEP290 TMEM67

Column: v1.xml-Table_4-Gene
Genes (6): CEP290 RPGRIP1L AHI1 NPHP1 ARL13B CC2D2A
